Paper: PMC5474318
Source: Rummagene, which extracts columns of genes from supplementary tables. Genes are given as human symbols even where the study used another organism, and not in the table's order.

Column: mp201730a.nxml--Unnamed_7
Caption: single individual and each in the 3′UTR of different genes: BTN2A1, CENPJ and MTMR3 (**Table 1**)  SNVs located within predicted microRNA-binding sites in SLI probandsBTN2A1CENPJMTMR3ARHGEF39MAP1LC3BWWOXTRIP10ZNF701
Genes (8): ARHGEF39, BTN2A1, CPAP, MAP1LC3B, MTMR3, TRIP10, WWOX, ZNF701
